Source: Rummagene, which extracts columns of genes from supplementary tables. Genes are given as human symbols even where the study used another organism, and not in the table's order.

Genes (5): CARTPT, NPY, POMC, TBP, LPL
Column: mmc2.docx-0-Gene

Paper: PMC4314546
